Paper: PMC3139889
Source: Rummagene, which extracts columns of genes from supplementary tables. Genes are given as human symbols even where the study used another organism, and not in the table's order.

Column: 10126_2010_9335_MOESM10_ESM.xls-A_Final_probe_list-Unnamed_11
Caption: and Bioconductor package marray, control spots and flagged spots were removed and data were log**2**  Probes responsive to injection with formalin-killed, atypical A. salmonicida. Supplementary Table S5A: Final probe list. Probes were manually annotated using BLASTX. For probe description annotation, the first significant hit with informative annotation was used. For UniProt annotation, the first significant human or mouse hit with reviewed UniProt entry was used. Supplementary Table S5B: Unique gene list. In green are genes that were present in the spleen SSH forward library of Feng et al. (2009)). In bold are genes that were confirmed by QPCR. For genes that were represented by multiple probes, the average fold change and SEM was calculated. Information on probe ID and name was removed for those genes (XLS 52 kb)
Genes (21): PARP14, CTSV, RRM2B, GLE1, PSMA6, CERS2, CYBB, MASP1, STEAP4, BPI, MALT1, VIM, SH2D1B, RAP1GAP, PBX2, TGM5, HPRT1, ITGB2, PSMB7, CTSL, MBNL2

Column: 10126_2010_9335_MOESM10_ESM.xls-B_Unique_gene_list-Unnamed_9
Genes (20): SH2D1B, MALT1, CERS2, CTSV, PBX2, GLE1, PSMB7, BPI, RAP1GAP, PSMA6, VIM, PARP14, RRM2B, MBNL2, STEAP4, CYBB, CTSL, MASP1, ITGB2, HPRT1

Column: 10126_2010_9335_MOESM7_ESM.xls-A_Final_gene_list-Unnamed_7; 10126_2010_9335_MOESM7_ESM.xls-B_unique_genes-Unnamed_9
Caption: three or more genes were “proteolysis,” “transport,” “immune response,” and “oxidation reduction” (ESM Table S**6**)  Probes responsive to injection with formalin-killed, atypical A. salmonicida at less stringent FDR cutoff of 0.05. Supplementary Table S2A: Final probe list. Probes were manually annotated using BLASTX. For probe description annotation, the first significant hit with informative annotation was used. For UniProt annotation, the first significant human or mouse hit with reviewed UniProt entry was used. Supplementary Table S2B: Unique gene list. In green are genes that were present in the spleen SSH forward library of Feng et al. (2009)). In bold are genes that were confirmed by QPCR. For genes that were represented by multiple probes, the average fold change and SEM was calculated. Information on probe ID and name was removed for those genes (XLS 115 kb)
Genes (59): UPB1, STEAP4, RRM2B, MASP1, GGH, MBNL2, MVB12B, TPO, PSMB7, HOXC13, VIM, CRP, CASP3, NFKBIA, PSMA4, NDC1, IFI44L, PRPF8, SH2D1B, KRT18, COPZ1, CTDP1, ACTG1, CTSL, PBX2, RPN2, GUCA1A, TTN, PSMA6, IRF2, PGD, LRRN2, CYBB, HEATR1, COPB2, ITGB7, ZNFX1, CERS2, HMG20B, BPI, SNU13, HPRT1, SIGIRR, IRGC, DRG1, EIF2AK2, PDIA3, SLC17A6, CTSV, ANXA13, RBIS, CMKLR1, ASNS, HSP90B1, MALT1, HSPA4L, PARP14, ICAM1, DNAJB14
